Paper: PMC7346528
Source: Rummagene, which extracts columns of genes from supplementary tables. Genes are given as human symbols even where the study used another organism, and not in the table's order.

Column: v1.xml-TABLE_1-Hedgehog_ligands
Genes (8): IHH, GLI2, SMO, GLI3, SHH, PTCH2, PTCH1, SUFU
